Paper: PMC9241753
Source: Rummagene, which extracts columns of genes from supplementary tables. Genes are given as human symbols even where the study used another organism, and not in the table's order.

Column: spectrum.01892-21-s001.xlsx-Sheet1-Additional_File_1_Gene-specific_primers_for_RT-qPCR_validation
Genes (11): C8B, CD4, CD79B, CLDN16, CLDN2, CXCL8, GAPDH, IL17F, IL1B, MUC5B, PIGR

Column: spectrum.01892-21-s009.xlsx-Sheet1-Unnamed_4
Genes (586): ABR, ACOD1, ACVR1C, ACVR2B, ADA2, ADAM11, ADAM22, ADAM8, ADAMTSL2, ADCY8, ADD2, ADGRB1, ADIPOQ, ADORA2B, AGR2, AHSG, AICDA, AIFM3, AKAP12, AKAP6, ALB, ALDH3B1, ALOX5, ALPL, AMPH, ANGPT4, ANGPTL3, ANK3, ANOS1, AOC1, AP1S3, APOB, AQP2, AREL1, ARHGDIG, ARHGEF7, ARPC1B, ASS1, ASTN1, B2M, B3GNT5, BANK1, BCL11B, BCL2A1, BCL2L14, BGLAP, BIN3, BLK, BMP3, BMPR1B, BMX, BPI, BRSK2, BTLA, C1QL3, C1QTNF4, C5, C8B, C8G, CADM1, CADM2, CALCR, CAMK1G, CAMK2A, CAMK4, CAMP, CAPG, CARM1, CASS4, CAT, CCK, CCL17, CCL20, CCR7, CCR9, CD101, CD14, CD2, CD247, CD28, CD4, CD5, CD58, CD74, CD79B, CD83, CD86, CD8A, CD96, CDA, CDC42, CDH10, CDH12, CDH17, CDH19, CDH2, CDH20, CDH23, CDH4, CDH7, CDH8, CDH9, CDHR1, CDK5R2, CELSR1, CFH, CGREF1, CH25H, CHAT, CHL1, CHRNB4, CLDN11, CLDN16, CLDN2, CLU, CMKLR1, CMPK2, CNR1, CNR2, CNTN1, CNTN2, CNTN3, CNTN5, CNTNAP1, CNTNAP5, COCH, COL16A1, COL19A1, COL1A1, COL24A1, COL2A1, COL6A6, COLEC11, CPLX3, CPN1, CRHBP, CRYAB, CSF3R, CST7, CTBP2, CTLA4, CTNND2, CUTA, CXCL13, CXCR5, CYTH4, CYTL1, DCDC2, DCSTAMP, DGKI, DHCR24, DKK1, DLK1, DLK2, DNAH1, DNAH17, DNASE1L3, DNM1, DOC2B, DOCK2, DOCK3, DOK2, DRAXIN, DRD3, DSCAML1, DUSP7, DYNC1I1, DYNLL1, EBF3, EDN1, EEF1A2, EGF, EGR3, EIF2AK2, ELMO3, ELMOD1, EMB, EPHA3, ESM1, ETV7, EVI2B, EXT1, F2, F2RL1, F2RL2, FADD, FAM3B, FASLG, FAT3, FBLN7, FCHO1, FGB, FGF13, FGF14, FGFR1, FGL2, FKBP1B, FLT3, FMOD, FN1, FOXC2, FOXI1, FOXP2, FREM1, FREM2, FRMPD3, FUT4, FUT9, FYN, GABPA, GADD45G, GALR2, GALR3, GAP43, GAS2, GCNT2, GCNT3, GDNF, GJA3, GJA4, GJA8, GJB3, GJB7, GLI1, GNAI1, GNAO1, GPLD1, GPR12, GPR146, GPR15, GPR156, GPR160, GPR17, GPR176, GPR18, GPR22, GPR27, GPR34, GPR37, GPR50, GPR65, GPR68, GPR85, GPRC5B, GPRC6A, GPX2, GRAP2, GRB7, GREM2, GRN, HAL, HAND2, HAPLN2, HEBP2, HMCN2, HOXA5, HOXA9, HOXB3, HRH3, HS3ST5, HSPA2, HSPA5, IFIH1, IFNAR1, IFNG, IFNGR1, IGDCC3, IGF1, IGF2BP1, IGFBP1, IGSF10, IGSF6, IGSF9B, IL10RA, IL12RB2, IL16, IL17REL, IL18R1, IL18RAP, IL1B, IL1RAPL2, IL20RA, IL21R, IL22, IL23R, IL26, IL4I1, IL4R, INPP5D, INSIG1, IRF1, IRF4, ISLR2, ITGA11, ITGBL1, ITK, JAK3, JAKMIP2, JAKMIP3, JAML, KIF26A, KIF26B, KIRREL3, KIT, KL, KNG1, L3MBTL1, LAG3, LAMA1, LAMC3, LAMP3, LCP1, LDB3, LEF1, LGI3, LIME1, LIN7A, LPIN1, LPL, LRFN5, LRP1B, LRRC17, LRRC7, LRRFIP1, LTBP1, LTBP2, LYZ, MAP3K8, MAP9, MAPK10, MAPK8IP2, MARCO, MASP1, MEGF10, MEIS1, MFNG, MLNR, MMD2, MME, MMP11, MMP7, MMRN1, MOV10, MPEG1, MSMP, MST1, MTUS1, MYBPC3, MZB1, NAIP, NCAM2, NCAN, NCF2, NCF4, NDRG1, NFAM1, NINJ2, NKIRAS1, NLGN1, NLGN3, NLRC4, NLRC5, NMBR, NODAL, NOG, NOS2, NOX4, NPY2R, NR1H4, NR4A2, NR4A3, NRG2, NRROS, NTN1, NTRK1, NTRK3, NTSR1, OPRD1, OPRL1, OSTN, OXSR1, P2RY2, PATZ1, PAX5, PCDH10, PCDH15, PCDH17, PCDH20, PCDH9, PCK1, PCLO, PCOLCE2, PDCD1, PDE5A, PDZK1IP1, PGLYRP2, PGR, PHOX2B, PIGR, PIK3R5, PKN3, PKP1, PKP3, PLCE1, PLD4, PLP1, PLXNA2, PLXNA4, PLXNB1, PMAIP1, POSTN, POU2AF1, PPARG, PPARGC1A, PRAM1, PRDX6, PRF1, PRKCB, PRKCH, PRKCQ, PROK1, PRSS56, PSTPIP1, PTGES, PTGR1, PTHLH, PTPN13, PTPN14, PTPN6, PTPRE, PTPRN, PTPRO, PTPRT, PTPRZ1, PTX3, QPCT, RAB27B, RAB32, RAB33A, RAB3B, RAB3C, RAC2, RASSF2, RBP4, RELN, RGS1, RGS18, RHOH, RIMS1, RIMS2, RIPK1, RNF19B, ROBO2, RSAD2, RSPH1, RXFP1, RXRG, S100A14, S100P, SAMSN1, SBNO2, SBSPON, SCML4, SCTR, SDC1, SDF2L1, SELPLG, SEMA3D, SEMA3E, SEMA4A, SERPING1, SEZ6, SEZ6L, SFRP1, SFRP2, SGIP1, SGK2, SH2B3, SHC3, SHH, SIAH2, SIGLEC1, SKOR2, SLA, SLC10A2, SLC13A3, SLC15A2, SLC1A3, SLC46A2, SLC7A11, SLC8A3, SLCO4C1, SLIT2, SLX4, SMAD9, SMPD3, SNAP25, SNCA, SOCS1, SOCS4, SOX10, SOX11, SOX5, SOX8, SPI1, SPOCK1, SSTR1, SSTR2, STAB2, STAT6, STBD1, STC2, STEAP2, STX11, STX1A, STXBP5L, SUSD4, SUSD5, SYNE1, SYT1, SYT10, SYT6, SYT9, TACR1, TAFA2, TAFA5, TBX18, TBX19, TCF7, TENM1, TENM2, TFAP2B, TFEC, TG, TH, THBS2, THBS4, THRB, TLR2, TLR4, TLR7, TMBIM1, TMT1A, TNFAIP2, TNFRSF13C, TNFRSF17, TNFRSF18, TNFRSF6B, TNFSF11, TNFSF13B, TNFSF15, TNIP2, TNR, TOX, TP73, TPBG, TRIB1, TRIM67, TRIM9, TRPC3, TRPC6, TRPM2, TSNARE1, TUBA4A, TWIST2, UBASH3A, UCHL1, UGT1A1, UNC119, UNC13A, UNC13D, USP18, VAV3, VCAM1, VEGFD, VPS45, VTCN1, WNT11, WSCD2, XCR1, XKR4, XKRX, ZBTB20, ZBTB7A, ZFPM1, ZFPM2

Column: spectrum.01892-21-s009.xlsx-Sheet1-Unnamed_10
Genes (565): ABCD2, ABCG1, ABR, ACOD1, ACVR2B, ADA2, ADAM12, ADAM22, ADAM8, ADAMTS12, ADAMTSL2, ADD2, ADGRB1, ADORA2B, ADORA3, AHSG, AICDA, AIFM3, AKAP6, ALB, ALDH6A1, ALOX5, AMBP, AMIGO2, AMPH, ANGPT4, ANGPTL3, ANGPTL5, ANKRD42, ANOS1, APOB, APOH, AQP1, AREL1, ARHGDIG, ARVCF, ASS1, ASTN1, B2M, B3GNT5, BANK1, BCL11B, BCL2A1, BCL2L14, BGLAP, BIRC7, BLK, BMP3, BMPER, BMPR1B, BMX, BPI, BRSK2, BTLA, C1QL3, C1QTNF4, C5, C6, C8A, C8G, CADM2, CALCR, CAMK1G, CAMK2A, CAMK4, CAMP, CAPN10, CARMIL2, CAV1, CCK, CCL17, CCL20, CCR10, CCR7, CCR9, CD101, CD14, CD2, CD247, CD28, CD4, CD58, CD74, CD79B, CD83, CD86, CD8A, CD96, CD99, CDA, CDC42, CDH10, CDH12, CDH19, CDH2, CDH20, CDH22, CDH7, CDH9, CDHR1, CDHR4, CDK5R2, CELSR1, CFDP1, CFH, CGREF1, CHAT, CHL1, CHRNB4, CLDN11, CLU, CMKLR1, CMPK2, CNR1, CNTN1, CNTN2, CNTN3, CNTN5, CNTNAP1, COL19A1, COL1A1, COL24A1, COL2A1, COL5A1, COL6A6, CPLX3, CPLX4, CPN1, CRHBP, CRYAB, CSF3R, CSPG5, CST7, CTLA4, CTNND2, CUTA, CX3CL1, CXCR5, CYTH4, DCDC2, DGKH, DGKI, DKK1, DLK1, DLK2, DLL4, DNAH17, DNAJB6, DNASE1L3, DNM1, DOC2B, DOCK2, DOCK3, DOK2, DRD1, DSCAM, DSCAML1, DYNC1I1, DYNLL1, EBF2, EBF3, EDN1, EEF1A2, EGR3, EIF2AK2, ELMO3, ELMOD1, EMB, ENPP2, EOMES, EPHA1, EPHA3, ESM1, ETV7, EVI2B, F2, FADD, FASLG, FAT2, FAT3, FGB, FGF13, FGF14, FGFR1, FGG, FKBP1B, FLRT3, FLT3, FMOD, FOS, FOXP2, FREM1, FREM2, FRMPD3, FTH1, FUT4, GADD45G, GAL, GALR2, GALR3, GCNT2, GCNT3, GDNF, GGT1, GJA3, GJA4, GJB1, GJD2, GLDN, GLI1, GNAO1, GNS, GPLD1, GPNMB, GPR12, GPR135, GPR149, GPR15, GPR17, GPR176, GPR18, GPR22, GPR27, GPR34, GPR37, GPR50, GPR65, GPR68, GPR85, GPRC5B, GPRC6A, GRAP2, GRB14, GREM2, GRID2, GRN, HAND2, HAPLN2, HAPLN3, HDC, HEBP2, HGF, HMCN2, HOXA5, HOXA9, HOXB3, HRG, HRH3, HS3ST5, HSD3B7, HSPB3, HSPB7, IFIH1, IFNAR1, IFNG, IGF1, IGF2BP1, IGF2BP3, IGFBP1, IGSF11, IGSF6, IGSF9B, IL10RA, IL12RB2, IL16, IL18R1, IL18RAP, IL20RA, IL21R, IL22, IL23R, IL26, INPP5D, IRF1, IRF4, IRS2, ISLR2, ITGA11, ITGBL1, ITIH4, ITK, JAKMIP3, JAML, KCNJ11, KDSR, KIF26A, KNG1, LAG3, LAMA1, LAMB4, LAMC3, LAMP3, LCP1, LDB3, LECT2, LEF1, LGALS1, LGI3, LIME1, LIN7A, LOX, LPIN1, LRFN5, LRG1, LRP1B, LRRC17, LRRFIP1, LRRFIP2, LTBP2, LYZ, MAP1LC3C, MAP9, MAPK10, MARCO, MASP1, MCOLN2, MEGF10, MFNG, MICALL2, MLNR, MMD2, MME, MMP7, MMRN1, MOV10, MOV10L1, MPEG1, MSMP, MST1, MSTN, MTUS1, MUC5AC, MYBPC3, MZB1, NCAM2, NCF2, NCF4, NDRG1, NFKB2, NINJ2, NKIRAS1, NKX2-1, NLGN1, NLGN3, NLRC4, NLRC5, NMBR, NOG, NOS2, NOX4, NPY, NR1H4, NRCAM, NRG2, NRG4, NRROS, NT5E, NTF3, NTMT2, NTSR1, OMG, OPRM1, OPTN, P2RY2, PCDH1, PCDH10, PCDH15, PCDH17, PCDH20, PCK1, PCLO, PCOLCE2, PDCD1, PDE1A, PDE5A, PDZK1IP1, PGR, PHLPP2, PHOX2B, PI4KB, PIGR, PIK3R5, PKHD1, PKN3, PKP1, PKP3, PLCE1, PLD4, PLP1, PLXNA4, PLXNB1, PMAIP1, PODXL2, POSTN, POU2AF1, PPIL6, PRAM1, PRDX6, PRF1, PRKCH, PRKCQ, PROK1, PRSS56, PSTPIP1, PTGR1, PTPN13, PTPN14, PTPN6, PTPRE, PTPRN, PTPRO, PTPRQ, PTPRZ1, PTX3, QPCT, RAB32, RAB33A, RAB3C, RABGAP1L, RAC2, RASSF2, RBP4, RELN, RFX5, RGS1, RGS18, RHOH, RIMS1, RIMS2, RIPK1, RNF19B, ROBO2, RRAD, RSAD2, RSPH1, RXFP1, RXRG, SAMSN1, SBNO2, SBSPON, SCARA5, SCIN, SCML4, SEBOX, SELPLG, SEMA3D, SERPING1, SERPINI1, SEZ6, SEZ6L, SFRP1, SFRP2, SFTPC, SGIP1, SH2B3, SHC3, SHH, SIGLEC1, SKIL, SKOR2, SLA, SLC10A2, SLC11A1, SLC13A3, SLC15A2, SLC17A9, SLC46A2, SLC7A2, SLC8A3, SLCO4C1, SLIT2, SLX4, SMAD9, SMPD3, SNAI1, SNAP25, SNCA, SOCS1, SOX10, SOX11, SOX8, SPI1, SPOCK1, SPP1, SRPK1, SSTR1, SSTR2, STAB2, STBD1, STC1, STC2, STEAP2, STMN1, STX11, STX1A, STXBP5L, SUSD2, SVIP, SYT1, SYT6, SYT9, SYTL5, TACR1, TAFA5, TBX19, TCF7, TENM1, TENM2, TFEC, TG, TH, THBS2, THBS4, THRB, TLR2, TLR4, TLR7, TMBIM1, TMT1A, TNFRSF13C, TNFRSF17, TNFRSF18, TNFSF13B, TNFSF15, TNIP2, TNR, TOX, TP63, TP73, TPBG, TRAF1, TRIM67, TRIM9, TRPC6, TRPM2, TRPM5, TSNARE1, TTC6, TUBA4A, TULP1, TWIST2, TYRO3, UBASH3A, UCHL1, UGT1A1, UNC13A, UNC13D, USP18, USP2, VAMP3, VCAM1, VEGFD, VTCN1, VWA2, WFIKKN2, WIF1, WNT16, WNT9A, WSCD2, XCR1, XKR4, XKRX, YJEFN3, ZBTB20, ZFPM2

Column: spectrum.01892-21-s008.xlsx-Sheet1-Unnamed_4
Genes (162): ACOD1, ACVR1C, ACVR2B, ADAM22, ADAMTS12, ADM, ADRA1A, ADTRP, AGR2, ANGPTL5, ANO6, ANOS1, AOC1, AQP1, AQP3, ARHGDIG, ASS1, BCL2A1, C1QL3, C1QTNF4, CACNA1C, CAMK2B, CAMP, CARM1, CAV1, CCKAR, CCL17, CD4, CD99, CDH19, CDHR1, CGREF1, CHL1, CHRNB4, CLDN11, CLDN2, CNR1, CNTN1, CNTN3, CNTNAP5, COL6A6, CPE, CPLX3, CRYAB, CYTL1, DACT2, DCSTAMP, DNMT1, DPT, EBF3, EEF1A2, ENPP2, ETV7, FAT3, FFAR4, FGB, FGF16, FGG, FGL2, FLI1, FOS, FOXI1, GCG, GCGR, GJB7, GPR149, GPR156, GPR17, GPRC6A, GPX2, GREM2, HAND1, HAND2, HAPLN3, HBEGF, HDAC9, HEBP2, HMCN2, HOXA7, HOXA9, HOXB8, HRH3, HSPB7, HSPB8, IGF1, IGF2BP3, IGFBP1, IGFBP4, IL17REL, IL1B, IL22, IL26, IL4I1, ISLR2, JAK3, KIRREL3, KLF17, KNG1, LAMB4, LDB3, LIN7A, LPL, LRG1, MEGF10, MMP7, MMRN1, NINJ2, NPY, NR1H4, NR4A2, NTRK1, NTS, OPRM1, OSTN, PCDH15, PCDH9, PCOLCE2, PDZK1IP1, PGR, PKP1, PLCE1, PLP1, PTGES, PTHLH, PTPN13, PTPRT, PTX3, RAB27B, RAB34, RAB3B, RASGEF1B, RBP4, RHOB, RSAD2, RXFP3, RXRG, S100P, SBSPON, SCARA5, SEBOX, SEMA3A, SLC10A2, SLC13A3, SLC7A11, SLIT2, SMPD3, SNCA, SPP1, SSTR1, SSTR2, STC1, SYTL1, SYTL5, TH, THBS4, TNFRSF13C, TNFRSF6B, TRPC6, TRPV4, UNC119, WIF1, ZFPM2

Column: spectrum.01892-21-s008.xlsx-Sheet1-Unnamed_10
Genes (94): A1CF, ABCD2, ACAA1, ACE, AHSG, AICDA, AK2, ALB, ANGPTL3, APOB, BMX, C1QL3, C6, CAPN10, CASP6, CAT, CCL20, CCR10, CD101, CDA, CIDEC, CNTNAP1, COL6A6, CRHBP, DUSP4, EOMES, F2, F2RL2, FGB, FGG, FTH1, GGT1, GJA8, GJB1, GPLD1, HAPLN4, HMOX1, HSD3B7, IGF2BP1, IL10RB, IL12RB2, IL18R1, LAMP3, LECT2, LNP1, MIF, MLNR, MME, MOV10L1, MZB1, NAIP, NRG4, NT5E, NTRK3, ONECUT1, PCDH1, PCK1, PCSK5, PFKL, PI4KB, PKHD1, PLA2G7, POLR2F, PPARGC1A, PRLR, PTGR1, QPCT, RBP4, RFX5, RNF4, RUBCN, SCIN, SEC22C, SEMA4A, SFRP1, SFTPC, SHH, SLC22A3, SLC46A2, SLC7A6, SRGAP2, SSX2IP, STBD1, SUCNR1, TINAG, TMEM269, TMT1A, TNFRSF17, TP63, TUBA4A, TULP1, UGT1A1, WNT16, ZFPM1
